Gene lists read by software from the paper's tables and supplementary files (Rummagene). Names were converted to human gene symbols, whatever the organism studied; row order is not kept.

Genes (5): IBSP, DMP1, DSPP, RUNX2, SPP1
Column: dentistry-06-00057.nxml--Gene
Caption: real time PCR. The primer sequences and expected product sizes used are listed in **Table 1**  Sequences of oligonucleotides used for real-time reverse transcription polymerase chain reaction (RT-PCR)ALPBSPDMP1DSPPOPNRUNX2β-actin

Paper: PMC6313437
